Gene lists read by software from the paper's tables and supplementary files (Rummagene). Names were converted to human gene symbols, whatever the organism studied; row order is not kept.

Genes (1930): AATF, ABL1, ABT1, ABTB1, ABTB3, ADNP, AEBP1, AEBP2, AFF1, AFF3, AFF4, AGAP3, AHCTF1, AHR, AIP, AIRE, ALX3, ALX4, ALYREF, ANKEF1, ANKRA2, ANKRD1, ANKRD10, ANKRD2, ANKRD22, ANKRD30A, ANKRD33, ANKRD42, ANKRD45, ANKRD49, ANKRD53, ANKRD6, ANKRD7, ANKS1A, ANKS3, ANKZF1, APBB1, APBB2, APC, APEX1, AR, ARHGAP35, ARID1A, ARID1B, ARID3A, ARID3B, ARID4A, ARID4B, ARID5B, ARNT, ARNT2, ARX, ASB1, ASB10, ASB11, ASB12, ASB15, ASB3, ASB4, ASB6, ASB8, ASB9, ASCC1, ASCC2, ASCC3, ASCL1, ASCL2, ASCL3, ASH1L, ASH2L, ASXL1, ATF1, ATF2, ATF3, ATF4, ATF5, ATF6, ATF6B, ATF7, ATF7IP, ATM, ATOH1, ATRX, BACH1, BACH2, BARD1, BARHL1, BARHL2, BARX1, BARX2, BATF, BATF3, BAZ1A, BAZ1B, BAZ2B, BBX, BCL11A, BCL11B, BCL3, BCL6, BCL6B, BCLAF1, BCOR, BDP1, BHLHA15, BHLHE40, BHLHE41, BIN1, BLZF1, BMAL1, BMAL2, BNC1, BOLA1, BOLA2, BPTF, BRCA1, BRCA2, BRD1, BRD7, BRD8, BRDT, BRF1, BRIP1, BRPF1, BRPF3, BRWD1, BTAF1, BTF3, BTG1, BTG2, BUD31, BZW1, C1D, CALCOCO1, CAPN15, CARF, CASZ1, CAVIN1, CBFA2T2, CBFA2T3, CBFB, CBX3, CBX4, CBX6, CBX7, CBX8, CDC5L, CDX1, CDX2, CDX4, CEBPA, CEBPB, CEBPD, CEBPE, CEBPG, CEBPZ, CELF3, CENPB, CENPK, CERS2, CERS3, CERS4, CERS5, CHAF1A, CHD1, CHD2, CHD4, CHD5, CHD7, CHD8, CHURC1, CIC, CIITA, CITED1, CITED2, CITED4, CLASRP, CLOCK, CNBP, CNOT2, CNOT3, CNOT4, CNOT6, CNOT6L, CNOT7, CNOT8, CNTRL, COIL, COPS2, COPS5, CRABP2, CRAMP1, CREB1, CREB3, CREB3L1, CREB3L3, CREB3L4, CREB5, CREBBP, CREBL2, CREBZF, CREG1, CREM, CRTC1, CRX, CRY1, CSDC2, CSDE1, CSRP2, CSRP3, CTBP1, CTCF, CTCFL, CTDP1, CTDSPL, CTNNB1, CTNNBIP1, CTNNBL1, CTR9, CUX1, CUX2, CXXC1, DAB2, DACH1, DACH2, DAXX, DAZAP2, DBP, DCP1A, DDB1, DDB2, DDIT3, DDX20, DDX5, DDX54, DEAF1, DEDD, DEDD2, DEK, DENND4A, DHX38, DIDO1, DIP2C, DLX1, DLX2, DLX3, DLX4, DLX5, DLX6, DMAP1, DMBX1, DMRT1, DMRT2, DMRT3, DMRTA1, DMRTB1, DMRTC2, DMTF1, DNAJC2, DNMT1, DNMT3A, DNMT3L, DOT1L, DPF1, DPF2, DPF3, DR1, DRAP1, DTX1, DUX3, DUX4, E2F1, E2F2, E2F3, E2F4, E2F5, E2F6, E2F8, E4F1, EAF1, EBF1, EBF2, EBF3, ECD, EDF1, EED, EEF1A1, EGR1, EGR2, EGR3, EGR4, EHF, EHMT1, EHMT2, EIF2AK2, EIF5B, ELAVL2, ELF1, ELF2, ELF3, ELF4, ELF5, ELK1, ELK3, ELK4, ELL, ELL2, ELL3, ELOA, ELOA2, ELOB, ELOC, EMX1, EMX2, EN1, EN2, ENO1, EOMES, EP300, EP400, EPAS1, EPC1, ERCC2, ERCC3, ERCC6, ERCC8, ERF, ERG, ESPL1, ESR1, ESR2, ESRRA, ESRRB, ESRRG, ESX1, ETS1, ETS2, ETV1, ETV2, ETV3, ETV4, ETV5, ETV6, ETV7, EVX1, EWSR1, EYA2, EYA3, EYA4, EZH1, EZH2, FANK1, FBXL19, FBXO7, FCMR, FEV, FHL2, FHL5, FIGLA, FLI1, FMR1, FOS, FOSB, FOSL1, FOSL2, FOXA1, FOXA2, FOXA3, FOXB1, FOXC1, FOXC2, FOXD1, FOXD2, FOXD3, FOXD4, FOXD4L1, FOXD4L4, FOXE1, FOXE3, FOXF1, FOXF2, FOXG1, FOXH1, FOXI1, FOXJ1, FOXJ2, FOXJ3, FOXK2, FOXL1, FOXL2, FOXM1, FOXN1, FOXN2, FOXN3, FOXN4, FOXO1, FOXO3, FOXO4, FOXP1, FOXP2, FOXP3, FOXP4, FOXQ1, FOXS1, FUBP1, FUBP3, FUS, FXR1, FXR2, GABPA, GABPB2, GATA1, GATA2, GATA3, GATA4, GATA5, GATA6, GATAD1, GATAD2A, GATAD2B, GBX2, GCFC2, GCM1, GCM2, GFI1, GFI1B, GLI1, GLI2, GLI3, GLI4, GLIS1, GLIS2, GLIS3, GMEB1, GMEB2, GON4L, GRHL1, GSC, GSC2, GSX1, GSX2, GTF2A1, GTF2A2, GTF2B, GTF2E1, GTF2E2, GTF2F1, GTF2F2, GTF2H1, GTF2H2, GTF2H3, GTF2H4, GTF2I, GTF2IRD1, GTF3A, GTF3C1, GTF3C2, GTF3C3, GTF3C4, GTF3C5, GZF1, H1-0, H1-10, H1-2, H1-3, H1-4, H1-5, H1-6, H2BC11, H2BC15, H2BC21, H2BC3, H2BC5, H2BC9, HABP4, HAND1, HAND2, HAX1, HBP1, HCFC1, HCLS1, HDAC1, HDAC10, HDAC11, HDAC2, HDAC3, HDAC4, HDAC5, HDAC7, HDAC8, HDAC9, HDGF, HDX, HELZ, HELZ2, HES1, HES2, HES4, HES6, HES7, HESX1, HEXIM1, HEY1, HEY2, HEYL, HHEX, HIC1, HIC2, HIF1A, HIF1AN, HIF3A, HINFP, HIPK2, HIRA, HIVEP1, HIVEP2, HIVEP3, HLF, HLTF, HMBOX1, HMG20A, HMG20B, HMGA1, HMGA2, HMGB2, HMGB3, HMGB4, HMGN1, HMGN2, HMGN3, HMGN4, HMGN5, HMGXB4, HMX1, HNF1A, HNF1B, HNF4A, HNF4G, HNRNPAB, HNRNPD, HNRNPK, HNRNPR, HNRNPUL1, HOMEZ, HOXA1, HOXA10, HOXA11, HOXA13, HOXA2, HOXA3, HOXA4, HOXA5, HOXA6, HOXA7, HOXA9, HOXB1, HOXB13, HOXB2, HOXB3, HOXB4, HOXB5, HOXB6, HOXB7, HOXB8, HOXB9, HOXC10, HOXC11, HOXC12, HOXC13, HOXC4, HOXC5, HOXC6, HOXC8, HOXC9, HOXD1, HOXD10, HOXD11, HOXD12, HOXD13, HOXD3, HOXD4, HOXD8, HOXD9, HR, HSBP1, HSF1, HSF2, HSF2BP, HSF4, HSFX1, HSFY1, HTATIP2, HTATSF1, HTT, ID1, ID2, ID3, ID4, IFI16, IGHMBP2, IKBKB, IKBKG, IKZF1, IKZF2, IKZF3, ILF2, ILF3, ING1, ING2, ING3, ING4, ING5, INSM1, INSM2, INTS12, IRF1, IRF2, IRF2BP1, IRF3, IRF4, IRF5, IRF6, IRF7, IRF8, IRF9, IRX1, IRX2, IRX3, IRX4, IRX5, IRX6, ISL1, ISL2, IVNS1ABP, JADE1, JADE2, JADE3, JARID2, JAZF1, JDP2, JMJD1C, JMY, JRK, JUN, JUNB, JUND, KANK2, KAT2B, KAT5, KAT6A, KAT6B, KAT7, KCNIP3, KDM2A, KDM2B, KDM4A, KDM4B, KDM4C, KDM5B, KDM5C, KDM5D, KHDRBS1, KHDRBS2, KHSRP, KLF1, KLF10, KLF11, KLF12, KLF13, KLF14, KLF15, KLF16, KLF2, KLF3, KLF4, KLF5, KLF6, KLF7, KLF8, KLF9, KMT2A, KMT2C, KMT2E, KNTC1, KRABD4, L3MBTL1, L3MBTL2, L3MBTL3, L3MBTL4, LBX1, LCOR, LCORL, LDB1, LDB2, LEF1, LHX1, LHX2, LHX3, LHX4, LHX5, LHX6, LHX9, LIMD1, LIN28A, LMO1, LMO2, LMO3, LMO4, LMX1A, LMX1B, LRRFIP1, LYL1, LZTR1, LZTS1, MAF, MAF1, MAFA, MAFB, MAFF, MAFG, MAFK, MAML1, MAML3, MAP3K7CL, MATR3, MAX, MAZ, MBD1, MBD2, MBD3, MBD3L1, MCM2, MCM3, MCM4, MCM5, MCM6, MCM7, MCM8, MCM9, MDM4, MECOM, MECP2, MED1, MED12, MED13, MED14, MED15, MED16, MED17, MED21, MED23, MED26, MED27, MED30, MED31, MED4, MED6, MED7, MED8, MEF2A, MEF2B, MEF2C, MEF2D, MEIS1, MEIS2, MEIS3, MEN1, MEOX1, MEOX2, MIS18BP1, MITF, MIXL1, MKX, MLLT1, MLLT10, MLLT3, MLLT6, MLX, MLXIP, MLXIPL, MMS19, MNDA, MNT, MNX1, MPHOSPH8, MPLKIP, MRTFA, MRTFB, MSC, MSL3, MSX1, MSX2, MTA1, MTA2, MTA3, MTF1, MTF2, MXD1, MXD3, MXD4, MXI1, MYB, MYBBP1A, MYBL1, MYBL2, MYC, MYCBP, MYCL, MYCN, MYEF2, MYF5, MYF6, MYNN, MYOCD, MYOD1, MYOG, MYT1, MYT1L, MZF1, NAA15, NAB1, NAB2, NANOG, NAP1L2, NAP1L3, NAP1L4, NCOA1, NCOA2, NCOA3, NCOA4, NCOA5, NCOA6, NCOR1, NCOR2, NDN, NEIL2, NELFA, NELFB, NELFCD, NELFE, NEUROD1, NEUROD2, NEUROD4, NEUROD6, NEUROG1, NEUROG2, NEUROG3, NFAT5, NFATC1, NFATC2, NFATC3, NFATC4, NFE2, NFE2L1, NFE2L2, NFE2L3, NFIA, NFIB, NFIC, NFIL3, NFIX, NFKB1, NFKB2, NFKBIA, NFKBIB, NFKBIL1, NFKBIZ, NFRKB, NFX1, NFXL1, NFYA, NFYB, NFYC, NHLH1, NHLH2, NIFK, NKD2, NKRF, NKX2-1, NKX2-2, NKX2-3, NKX2-5, NKX2-8, NKX3-1, NKX3-2, NKX6-1, NKX6-2, NME2, NMI, NOCT, NONO, NOTCH2, NOTCH3, NOTCH4, NPAS1, NPAS2, NPAS3, NPM1, NPM2, NR0B1, NR0B2, NR1D1, NR1D2, NR1H2, NR1H3, NR1H4, NR1I2, NR1I3, NR2C1, NR2C2, NR2E1, NR2E3, NR2F1, NR2F2, NR2F6, NR3C1, NR3C2, NR4A1, NR4A2, NR4A3, NR5A1, NR5A2, NRBF2, NRF1, NRIP1, NRL, NSD1, NSD2, NSD3, NSMCE3, OLIG1, OLIG2, OLIG3, ONECUT1, ONECUT2, ORC2, OTX1, OTX2, OVOL1, OVOL2, PA2G4, PAPOLA, PAPOLB, PAPOLG, PARN, PARP1, PATZ1, PAWR, PAX1, PAX2, PAX3, PAX4, PAX5, PAX6, PAX7, PAX8, PAX9, PAXBP1, PBRM1, PBX1, PBX2, PBX3, PBX4, PBXIP1, PCBD1, PCBD2, PCGF2, PCGF6, PDCD11, PDLIM1, PDLIM4, PDX1, PEG3, PER1, PER2, PER3, PGBD1, PGR, PHB2, PHF1, PHF10, PHF12, PHF13, PHF14, PHF19, PHF2, PHF20, PHF21A, PHF21B, PHF23, PHF3, PHF5A, PHF6, PHF7, PHF8, PHOX2A, PHOX2B, PHTF1, PIAS1, PIAS2, PIAS3, PIAS4, PIR, PITX1, PITX2, PITX3, PKNOX1, PKNOX2, PLAG1, PLAGL1, PLAGL2, PLRG1, PML, PMS1, PNN, PNRC2, POGK, POLR1A, POLR1B, POLR1C, POLR1D, POLR1E, POLR1H, POLR2A, POLR2B, POLR2C, POLR2D, POLR2E, POLR2F, POLR2G, POLR2H, POLR2I, POLR2J, POLR2J2, POLR2K, POLR2L, POLR3A, POLR3B, POLR3C, POLR3D, POLR3E, POLR3F, POLR3H, POLR3K, POU1F1, POU2AF1, POU2F1, POU2F2, POU2F3, POU3F1, POU3F2, POU3F3, POU3F4, POU4F1, POU4F2, POU4F3, POU5F1, POU5F1B, POU6F1, POU6F2, PPAN, PPARA, PPARD, PPARG, PPARGC1A, PPARGC1B, PQBP1, PRDM1, PRDM10, PRDM12, PRDM13, PRDM14, PRDM16, PRDM2, PRDM4, PRDM5, PRDM6, PRDM7, PRDM8, PRDM9, PREB, PRICKLE3, PROP1, PROX1, PRP4K, PRRX1, PRRX2, PSIP1, PTF1A, PTMA, PTTG1, PURA, PWP1, PYGO1, PYGO2, RAD51, RAD51B, RAD54B, RAI1, RAI14, RARA, RARB, RARG, RAX, RAX2, RB1, RBAK, RBBP4, RBBP7, RBBP8NL, RBCK1, RBFOX2, RBL1, RBL2, RBM14, RBM15, RBM15B, RBM39, RBM7, RBMX, RBMXL2, RBPJ, RBPJL, RCOR2, REL, RELA, RELB, RERE, REST, REXO4, RFC1, RFX1, RFX2, RFX3, RFX4, RFX5, RFX6, RFX7, RFXANK, RFXAP, RGS14, RHOXF1, RING1, RLF, RLIM, RNF14, RNF141, RNF19A, RNF2, RNF4, RNF6, RNPS1, RORA, RORB, RORC, RREB1, RSF1, RUNX1, RUNX1T1, RUNX2, RUNX3, RUVBL1, RUVBL2, RXRA, RXRB, RXRG, RYBP, SAFB, SAFB2, SALL1, SALL2, SALL3, SALL4, SAP18, SAP30, SAP30BP, SATB1, SATB2, SCAF8, SCAND1, SCMH1, SCML1, SCML2, SCRT1, SCRT2, SEC14L2, SERTAD1, SERTAD2, SERTAD3, SETBP1, SF1, SFMBT1, SFPQ, SFSWAP, SHOX, SHOX2, SHPRH, SIM1, SIM2, SIN3A, SIN3B, SIRT1, SIRT2, SIRT3, SIRT4, SIRT5, SIRT7, SIX1, SIX2, SIX3, SIX4, SIX5, SIX6, SKI, SKIL, SLA2, SLC2A4RG, SLF1, SMAD1, SMAD2, SMAD3, SMAD4, SMAD5, SMAD6, SMAD7, SMAD9, SMARCA1, SMARCA2, SMARCA4, SMARCA5, SMARCAD1, SMARCB1, SMARCC1, SMARCC2, SMARCD1, SMARCD2, SMARCD3, SMARCE1, SMURF2, SMYD1, SNAI1, SNAI2, SNAI3, SNAPC1, SNAPC2, SNAPC3, SNAPC4, SNAPC5, SND1, SNIP1, SNRNP27, SNRPB, SNRPD1, SNW1, SOWAHC, SOX1, SOX10, SOX11, SOX12, SOX13, SOX14, SOX15, SOX17, SOX2, SOX21, SOX3, SOX30, SOX4, SOX5, SOX6, SOX7, SOX8, SOX9, SP1, SP100, SP110, SP140, SP2, SP3, SP4, SP7, SP8, SPDEF, SPEN, SPI1, SPIB, SPIC, SPO11, SPOCD1, SPZ1, SRCAP, SREBF1, SREBF2, SRF, SRRM1, SRSF1, SRSF10, SRSF2, SRSF3, SRSF5, SRSF6, SRSF8, SRSF9, SRY, SS18L1, SSB, SSBP2, SSBP3, SSBP4, SSRP1, SSX1, SSX2, SSX3, SSX4, SSX5, ST18, STAT1, STAT2, STAT3, STAT4, STAT5A, STAT5B, STAT6, SUB1, SUFU, SUGP1, SUGP2, SUPT16H, SUPT3H, SUPT4H1, SUPT5H, SUPT6H, SUPT7L, SUV39H2, SUZ12, TADA2A, TADA3, TAF1, TAF10, TAF11, TAF12, TAF13, TAF15, TAF1A, TAF1B, TAF1C, TAF1L, TAF4, TAF4B, TAF5, TAF5L, TAF6, TAF6L, TAF7, TAF9, TAF9B, TAL1, TAL2, TARBP1, TARBP2, TARDBP, TAX1BP3, TBC1D22A, TBC1D2B, TBL1X, TBP, TBPL1, TBR1, TBX1, TBX10, TBX15, TBX18, TBX19, TBX2, TBX20, TBX21, TBX22, TBX3, TBX4, TBX5, TBX6, TBXT, TCEA1, TCEA2, TCEA3, TCEAL1, TCEANC2, TCERG1, TCF12, TCF15, TCF19, TCF20, TCF21, TCF3, TCF4, TCF7, TCF7L1, TCF7L2, TCFL5, TCOF1, TEAD1, TEAD2, TEAD3, TEAD4, TEF, TFAP2A, TFAP2B, TFAP2C, TFAP2D, TFAP2E, TFAP4, TFCP2, TFCP2L1, TFDP1, TFDP2, TFDP3, TFE3, TFEB, TFEC, TFPT, TGFB1I1, TGIF2, TGIF2LX, TGIF2LY, THAP7, THRA, THRAP3, THRB, TIAL1, TIGD4, TIMELESS, TLE1, TLE2, TLE3, TLE5, TLE6, TLX1, TLX2, TLX3, TMF1, TNFAIP3, TOB1, TOE1, TONSL, TOP2B, TOPORS, TOX, TOX2, TOX3, TOX4, TP53, TP53BP1, TP63, TP73, TRERF1, TRIB3, TRIM15, TRIM16, TRIM21, TRIM22, TRIM24, TRIM25, TRIM28, TRIM29, TRIM31, TRIM32, TRIM33, TRIM5, TRIP11, TRIP13, TRIP4, TRIP6, TRPS1, TRRAP, TSC22D1, TSC22D2, TSC22D3, TSC22D4, TSG101, TSHZ1, TSHZ2, TSHZ3, TTF2, TULP3, TULP4, TWIST1, TWIST2, UBE2K, UBN1, UBP1, UBTF, UIMC1, UPF1, URI1, USF1, USF2, UTF1, VAX1, VAX2, VCY, VDR, VENTX, VEZF1, VGLL1, VGLL2, VHL, VSX1, VSX2, WBP11, WDHD1, WT1, WWP1, WWTR1, XAB2, XBP1, XPC, XRCC3, XRCC5, XRCC6, YAF2, YBX1, YBX2, YBX3, YEATS2, YEATS4, YTHDC1, YY1, ZBTB1, ZBTB10, ZBTB11, ZBTB12, ZBTB14, ZBTB16, ZBTB17, ZBTB18, ZBTB2, ZBTB20, ZBTB21, ZBTB22, ZBTB24, ZBTB25, ZBTB26, ZBTB3, ZBTB32, ZBTB33, ZBTB34, ZBTB35, ZBTB37, ZBTB38, ZBTB39, ZBTB40, ZBTB43, ZBTB45, ZBTB46, ZBTB48, ZBTB5, ZBTB6, ZBTB7A, ZBTB7B, ZBTB8A, ZBTB9, ZC3H4, ZDHHC1, ZDHHC13, ZDHHC15, ZDHHC16, ZDHHC2, ZDHHC21, ZDHHC6, ZDHHC7, ZDHHC9, ZEB1, ZEB2, ZFHX2, ZFHX3, ZFP1, ZFP2, ZFP28, ZFP30, ZFP36, ZFP36L1, ZFP36L2, ZFP37, ZFP41, ZFP42, ZFP57, ZFP62, ZFP64, ZFP82, ZFP90, ZFP91, ZFPL1, ZFPM1, ZFPM2, ZFX, ZFY, ZHX1, ZHX2, ZHX3, ZIC1, ZIC2, ZIC3, ZIM2, ZIM3, ZKSCAN1, ZKSCAN3, ZKSCAN4, ZKSCAN5, ZKSCAN7, ZKSCAN8, ZMYM2, ZMYND11, ZNF10, ZNF100, ZNF101, ZNF107, ZNF112, ZNF114, ZNF117, ZNF12, ZNF121, ZNF124, ZNF132, ZNF133, ZNF134, ZNF135, ZNF136, ZNF138, ZNF14, ZNF140, ZNF141, ZNF142, ZNF143, ZNF146, ZNF148, ZNF154, ZNF155, ZNF157, ZNF16, ZNF160, ZNF165, ZNF169, ZNF17, ZNF174, ZNF175, ZNF177, ZNF18, ZNF180, ZNF182, ZNF184, ZNF189, ZNF19, ZNF195, ZNF197, ZNF2, ZNF20, ZNF200, ZNF202, ZNF205, ZNF207, ZNF208, ZNF211, ZNF212, ZNF213, ZNF214, ZNF215, ZNF217, ZNF219, ZNF22, ZNF221, ZNF222, ZNF223, ZNF224, ZNF225, ZNF226, ZNF227, ZNF229, ZNF23, ZNF230, ZNF232, ZNF234, ZNF235, ZNF236, ZNF239, ZNF24, ZNF248, ZNF25, ZNF250, ZNF251, ZNF253, ZNF254, ZNF256, ZNF257, ZNF26, ZNF263, ZNF264, ZNF266, ZNF267, ZNF268, ZNF273, ZNF274, ZNF275, ZNF276, ZNF277, ZNF280A, ZNF280B, ZNF281, ZNF282, ZNF283, ZNF285, ZNF286A, ZNF287, ZNF292, ZNF296, ZNF3, ZNF30, ZNF300, ZNF302, ZNF304, ZNF311, ZNF317, ZNF319, ZNF32, ZNF324, ZNF326, ZNF331, ZNF333, ZNF334, ZNF335, ZNF337, ZNF33A, ZNF33B, ZNF34, ZNF341, ZNF343, ZNF345, ZNF347, ZNF35, ZNF350, ZNF354A, ZNF354B, ZNF354C, ZNF358, ZNF366, ZNF37A, ZNF382, ZNF383, ZNF384, ZNF385A, ZNF394, ZNF395, ZNF396, ZNF397, ZNF398, ZNF404, ZNF407, ZNF408, ZNF41, ZNF410, ZNF416, ZNF417, ZNF418, ZNF419, ZNF420, ZNF423, ZNF426, ZNF429, ZNF43, ZNF430, ZNF431, ZNF432, ZNF433, ZNF436, ZNF439, ZNF44, ZNF440, ZNF441, ZNF442, ZNF443, ZNF444, ZNF445, ZNF446, ZNF449, ZNF45, ZNF451, ZNF454, ZNF460, ZNF461, ZNF462, ZNF467, ZNF469, ZNF471, ZNF473, ZNF479, ZNF48, ZNF480, ZNF483, ZNF486, ZNF488, ZNF490, ZNF491, ZNF493, ZNF496, ZNF500, ZNF501, ZNF502, ZNF507, ZNF510, ZNF512, ZNF512B, ZNF513, ZNF514, ZNF519, ZNF524, ZNF540, ZNF544, ZNF546, ZNF547, ZNF549, ZNF550, ZNF551, ZNF554, ZNF555, ZNF556, ZNF557, ZNF558, ZNF559, ZNF560, ZNF563, ZNF564, ZNF565, ZNF566, ZNF567, ZNF568, ZNF570, ZNF571, ZNF573, ZNF577, ZNF578, ZNF580, ZNF581, ZNF582, ZNF583, ZNF584, ZNF585A, ZNF585B, ZNF586, ZNF587, ZNF589, ZNF592, ZNF593, ZNF595, ZNF596, ZNF597, ZNF599, ZNF606, ZNF610, ZNF611, ZNF613, ZNF615, ZNF623, ZNF624, ZNF626, ZNF627, ZNF638, ZNF639, ZNF641, ZNF644, ZNF646, ZNF649, ZNF653, ZNF655, ZNF669, ZNF670, ZNF671, ZNF675, ZNF677, ZNF679, ZNF688, ZNF689, ZNF695, ZNF7, ZNF70, ZNF700, ZNF707, ZNF708, ZNF709, ZNF71, ZNF711, ZNF713, ZNF714, ZNF74, ZNF747, ZNF75A, ZNF75D, ZNF76, ZNF77, ZNF79, ZNF8, ZNF80, ZNF81, ZNF823, ZNF83, ZNF84, ZNF85, ZNF875, ZNF90, ZNF91, ZNF92, ZNF93, ZNFX1, ZNHIT3, ZRANB2, ZSCAN1, ZSCAN10, ZSCAN12, ZSCAN16, ZSCAN18, ZSCAN2, ZSCAN21, ZSCAN22, ZSCAN23, ZSCAN26, ZSCAN31, ZSCAN32, ZSCAN4, ZSCAN5A, ZSCAN9, ZSWIM4, ZZZ3
Column: 12859_2016_1349_MOESM2_ESM.xls-First_sheet-Symbol

Genes (1967): AATF, ABL1, ABT1, ABTB1, ABTB3, ADNP, ADNP2, AEBP1, AEBP2, AFF1, AFF3, AFF4, AGAP3, AHCTF1, AHR, AIP, AIRE, AKAP17A, ALX1, ALX3, ALX4, ALYREF, ANKEF1, ANKRA2, ANKRD1, ANKRD10, ANKRD2, ANKRD22, ANKRD30A, ANKRD33, ANKRD42, ANKRD45, ANKRD49, ANKRD53, ANKRD54, ANKRD55, ANKRD6, ANKRD7, ANKS1A, ANKS3, ANKZF1, APBB1, APBB2, APC, APEX1, AR, ARHGAP35, ARID1A, ARID1B, ARID3A, ARID3B, ARID4A, ARID4B, ARID5B, ARNT, ARNT2, ARX, ASB1, ASB10, ASB11, ASB12, ASB15, ASB3, ASB4, ASB6, ASB8, ASB9, ASCC1, ASCC2, ASCC3, ASCL1, ASCL2, ASCL3, ASH1L, ASH2L, ASXL1, ATF1, ATF2, ATF3, ATF4, ATF5, ATF6, ATF6B, ATF7, ATF7IP, ATM, ATOH1, ATRX, BACH1, BACH2, BARD1, BARHL1, BARHL2, BARX1, BARX2, BATF, BATF3, BAZ1A, BAZ1B, BAZ2B, BBX, BCL11A, BCL11B, BCL3, BCL6, BCL6B, BCLAF1, BCOR, BDP1, BHLHA15, BHLHE40, BHLHE41, BIN1, BLZF1, BMAL1, BMAL2, BMI1, BNC1, BOLA1, BOLA2, BPTF, BRCA1, BRCA2, BRD1, BRD7, BRD8, BRDT, BRF1, BRIP1, BRPF1, BRPF3, BRWD1, BTAF1, BTF3, BTG1, BTG2, BUD31, BZW1, C1D, CALCOCO1, CAPN15, CARF, CASZ1, CAVIN1, CBFA2T2, CBFA2T3, CBFB, CBX3, CBX4, CBX6, CBX7, CBX8, CDC5L, CDX1, CDX2, CDX4, CEBPA, CEBPB, CEBPD, CEBPE, CEBPG, CEBPZ, CELF3, CENPB, CENPK, CERS2, CERS3, CERS4, CERS5, CHAF1A, CHD1, CHD2, CHD4, CHD5, CHD7, CHD8, CHURC1, CIC, CIITA, CITED1, CITED2, CITED4, CLASRP, CLOCK, CNBP, CNOT2, CNOT3, CNOT4, CNOT6, CNOT6L, CNOT7, CNOT8, CNTRL, COIL, COPS2, COPS5, CRABP2, CRAMP1, CREB1, CREB3, CREB3L1, CREB3L3, CREB3L4, CREB5, CREBBP, CREBL2, CREBZF, CREG1, CREM, CRTC1, CRX, CRY1, CSDC2, CSDE1, CSRP2, CSRP3, CTBP1, CTCF, CTCFL, CTDP1, CTDSPL, CTNNB1, CTNNBIP1, CTNNBL1, CTR9, CUX1, CUX2, CXXC1, DAB2, DACH1, DACH2, DAXX, DAZAP2, DBP, DCP1A, DDB1, DDB2, DDIT3, DDX20, DDX5, DDX54, DEAF1, DEDD, DEDD2, DEK, DENND4A, DHX38, DIDO1, DIP2C, DLX1, DLX2, DLX3, DLX4, DLX5, DLX6, DMAP1, DMBX1, DMRT1, DMRT2, DMRT3, DMRTA1, DMRTB1, DMRTC2, DMTF1, DNAJC2, DNMT1, DNMT3A, DNMT3L, DOT1L, DPF1, DPF2, DPF3, DR1, DRAP1, DTX1, DUX3, E2F1, E2F2, E2F3, E2F4, E2F5, E2F6, E2F8, E4F1, EAF1, EBF1, EBF2, EBF3, EBF4, ECD, EDF1, EED, EEF1A1, EGR1, EGR2, EGR3, EGR4, EHF, EHMT1, EHMT2, EIF2AK2, EIF5B, ELAVL2, ELF1, ELF2, ELF3, ELF4, ELF5, ELK1, ELK3, ELK4, ELL, ELL2, ELL3, ELOA, ELOA2, ELOB, ELOC, EMX1, EMX2, EN1, EN2, ENO1, EOMES, EP300, EP400, EPAS1, EPC1, ERCC2, ERCC3, ERCC6, ERCC8, ERF, ERG, ESPL1, ESR1, ESR2, ESRRA, ESRRB, ESRRG, ESX1, ETS1, ETS2, ETV1, ETV2, ETV3, ETV4, ETV5, ETV6, ETV7, EVX1, EWSR1, EYA2, EYA3, EYA4, EZH1, EZH2, FANK1, FBXL19, FBXO7, FCMR, FEV, FHL2, FHL5, FIGLA, FIZ1, FLI1, FMR1, FOS, FOSB, FOSL1, FOSL2, FOXA1, FOXA2, FOXA3, FOXB1, FOXC1, FOXC2, FOXD1, FOXD2, FOXD3, FOXD4, FOXD4L1, FOXD4L3, FOXD4L4, FOXE1, FOXE3, FOXF1, FOXF2, FOXG1, FOXH1, FOXI1, FOXJ1, FOXJ2, FOXJ3, FOXK2, FOXL1, FOXL2, FOXM1, FOXN1, FOXN2, FOXN3, FOXN4, FOXO1, FOXO3, FOXO4, FOXP1, FOXP2, FOXP3, FOXP4, FOXQ1, FOXS1, FUBP1, FUBP3, FUS, FXR1, FXR2, GABPA, GABPB2, GATA1, GATA2, GATA3, GATA4, GATA5, GATA6, GATAD1, GATAD2A, GATAD2B, GBX2, GCFC2, GCM1, GCM2, GFI1, GFI1B, GLI1, GLI2, GLI3, GLI4, GLIS1, GLIS2, GLIS3, GMEB1, GMEB2, GON4L, GRHL1, GSC, GSC2, GSX1, GSX2, GTF2A1, GTF2A1L, GTF2A2, GTF2B, GTF2E1, GTF2E2, GTF2F1, GTF2F2, GTF2H1, GTF2H2, GTF2H3, GTF2H4, GTF2I, GTF2IRD1, GTF3A, GTF3C1, GTF3C2, GTF3C3, GTF3C4, GTF3C5, GZF1, H1-0, H1-10, H1-2, H1-3, H1-4, H1-5, H1-6, H2BC11, H2BC15, H2BC21, H2BC3, H2BC5, H2BC9, HABP4, HAND1, HAND2, HAX1, HBP1, HCFC1, HCLS1, HDAC1, HDAC10, HDAC11, HDAC2, HDAC3, HDAC4, HDAC5, HDAC7, HDAC8, HDAC9, HDGF, HDX, HELZ, HELZ2, HES1, HES2, HES4, HES6, HES7, HESX1, HEXIM1, HEY1, HEY2, HEYL, HHEX, HIC1, HIC2, HIF1A, HIF1AN, HIF3A, HINFP, HIPK2, HIRA, HIVEP1, HIVEP2, HIVEP3, HLF, HLTF, HLX, HMBOX1, HMG20A, HMG20B, HMGA1, HMGA2, HMGB2, HMGB3, HMGB4, HMGN1, HMGN2, HMGN3, HMGN4, HMGN5, HMGXB3, HMGXB4, HMX1, HNF1A, HNF1B, HNF4A, HNF4G, HNRNPAB, HNRNPD, HNRNPK, HNRNPR, HNRNPUL1, HOMEZ, HOPX, HOXA1, HOXA10, HOXA11, HOXA13, HOXA2, HOXA3, HOXA4, HOXA5, HOXA6, HOXA7, HOXA9, HOXB1, HOXB13, HOXB2, HOXB3, HOXB4, HOXB5, HOXB6, HOXB7, HOXB8, HOXB9, HOXC10, HOXC11, HOXC12, HOXC13, HOXC4, HOXC5, HOXC6, HOXC8, HOXC9, HOXD1, HOXD10, HOXD11, HOXD12, HOXD13, HOXD3, HOXD4, HOXD8, HOXD9, HR, HSBP1, HSF1, HSF2, HSF2BP, HSF4, HSFX1, HSFY1, HTATIP2, HTATSF1, HTT, ID1, ID2, ID3, ID4, IFI16, IGHMBP2, IKBKB, IKBKG, IKZF1, IKZF2, IKZF3, ILF2, ILF3, ING1, ING2, ING3, ING4, ING5, INSM1, INSM2, INTS12, IRF1, IRF2, IRF2BP1, IRF3, IRF4, IRF5, IRF6, IRF7, IRF8, IRF9, IRX1, IRX2, IRX3, IRX4, IRX5, IRX6, ISL1, ISL2, IVNS1ABP, JADE1, JADE2, JADE3, JARID2, JAZF1, JDP2, JMJD1C, JMY, JRK, JUN, JUNB, JUND, KANK2, KAT2B, KAT5, KAT6A, KAT6B, KAT7, KCNIP3, KDM2A, KDM2B, KDM4A, KDM4B, KDM4C, KDM5A, KDM5B, KDM5C, KDM5D, KHDRBS1, KHDRBS2, KHSRP, KLF1, KLF10, KLF11, KLF12, KLF13, KLF14, KLF15, KLF16, KLF2, KLF3, KLF4, KLF5, KLF6, KLF7, KLF8, KLF9, KMT2A, KMT2B, KMT2C, KMT2D, KMT2E, KNTC1, KRABD3, KRABD4, L3MBTL1, L3MBTL2, L3MBTL3, L3MBTL4, LBX1, LCOR, LCORL, LDB1, LDB2, LEF1, LHX1, LHX2, LHX3, LHX4, LHX5, LHX6, LHX9, LIMD1, LIN28A, LMO1, LMO2, LMO3, LMO4, LMX1A, LMX1B, LRRFIP1, LYL1, LZTR1, LZTS1, MAF, MAF1, MAFA, MAFB, MAFF, MAFG, MAFK, MAML1, MAML3, MAP3K7CL, MATR3, MAX, MAZ, MBD1, MBD2, MBD3, MBD3L1, MCM2, MCM3, MCM4, MCM5, MCM6, MCM7, MCM8, MCM9, MDM4, MECOM, MECP2, MED1, MED12, MED13, MED14, MED15, MED16, MED17, MED20, MED21, MED23, MED26, MED27, MED30, MED31, MED4, MED6, MED7, MED8, MEF2A, MEF2B, MEF2C, MEF2D, MEIS1, MEIS2, MEIS3, MEN1, MEOX1, MEOX2, MIS18BP1, MITF, MIXL1, MKX, MLLT1, MLLT10, MLLT3, MLLT6, MLX, MLXIP, MLXIPL, MMS19, MNDA, MNT, MNX1, MPHOSPH8, MPLKIP, MRTFA, MRTFB, MSC, MSL3, MSX1, MSX2, MTA1, MTA2, MTA3, MTF1, MTF2, MXD1, MXD3, MXD4, MXI1, MYB, MYBBP1A, MYBL1, MYBL2, MYC, MYCBP, MYCL, MYCN, MYEF2, MYF5, MYF6, MYNN, MYOCD, MYOD1, MYOG, MYT1, MYT1L, MZF1, NAA15, NAB1, NAB2, NANOG, NANOGNB, NAP1L2, NAP1L3, NAP1L4, NCOA1, NCOA2, NCOA3, NCOA4, NCOA5, NCOA6, NCOR1, NCOR2, NDN, NEIL2, NELFA, NELFB, NELFCD, NELFE, NEUROD1, NEUROD2, NEUROD4, NEUROD6, NEUROG1, NEUROG2, NEUROG3, NFAT5, NFATC1, NFATC2, NFATC3, NFATC4, NFE2, NFE2L1, NFE2L2, NFE2L3, NFIA, NFIB, NFIC, NFIL3, NFIX, NFKB1, NFKB2, NFKBIA, NFKBIB, NFKBIL1, NFKBIZ, NFRKB, NFX1, NFXL1, NFYA, NFYB, NFYC, NHLH1, NHLH2, NIFK, NKD2, NKRF, NKX2-1, NKX2-2, NKX2-3, NKX2-5, NKX2-8, NKX3-1, NKX3-2, NKX6-1, NKX6-2, NKX6-3, NME2, NMI, NOCT, NONO, NOTCH2, NOTCH3, NOTCH4, NPAS1, NPAS2, NPAS3, NPM1, NPM2, NR0B1, NR0B2, NR1D1, NR1D2, NR1H2, NR1H3, NR1H4, NR1I2, NR1I3, NR2C1, NR2C2, NR2E1, NR2E3, NR2F1, NR2F2, NR2F6, NR3C1, NR3C2, NR4A1, NR4A2, NR4A3, NR5A1, NR5A2, NRBF2, NRF1, NRIP1, NRL, NSD1, NSD2, NSD3, NSMCE3, NUPR1, OLIG1, OLIG2, OLIG3, ONECUT1, ONECUT2, ORC2, OTX1, OTX2, OVOL1, OVOL2, PA2G4, PAPOLA, PAPOLB, PAPOLG, PARN, PARP1, PATZ1, PAWR, PAX1, PAX2, PAX3, PAX4, PAX5, PAX6, PAX7, PAX8, PAX9, PAXBP1, PBRM1, PBX1, PBX2, PBX3, PBX4, PBXIP1, PCBD1, PCBD2, PCGF2, PCGF6, PDCD11, PDLIM1, PDLIM4, PDX1, PEG3, PER1, PER2, PER3, PGBD1, PGR, PHB2, PHF1, PHF10, PHF12, PHF13, PHF14, PHF19, PHF2, PHF20, PHF21A, PHF21B, PHF23, PHF3, PHF5A, PHF6, PHF7, PHF8, PHOX2A, PHOX2B, PHTF1, PIAS1, PIAS2, PIAS3, PIAS4, PIR, PITX1, PITX2, PITX3, PKNOX1, PKNOX2, PLAG1, PLAGL1, PLAGL2, PLRG1, PML, PMS1, PNN, PNRC2, POGK, POLR1A, POLR1B, POLR1C, POLR1D, POLR1E, POLR1H, POLR2A, POLR2B, POLR2C, POLR2D, POLR2E, POLR2F, POLR2G, POLR2H, POLR2I, POLR2J, POLR2J2, POLR2K, POLR2L, POLR3A, POLR3B, POLR3C, POLR3D, POLR3E, POLR3F, POLR3H, POLR3K, POU1F1, POU2AF1, POU2F1, POU2F2, POU2F3, POU3F1, POU3F2, POU3F3, POU3F4, POU4F1, POU4F2, POU4F3, POU5F1, POU5F1B, POU5F2, POU6F1, POU6F2, PPAN, PPARA, PPARD, PPARG, PPARGC1A, PPARGC1B, PQBP1, PRDM1, PRDM10, PRDM12, PRDM13, PRDM14, PRDM16, PRDM2, PRDM4, PRDM5, PRDM6, PRDM7, PRDM8, PRDM9, PREB, PRICKLE3, PROP1, PROX1, PRP4K, PRRX1, PRRX2, PSIP1, PTF1A, PTMA, PTTG1, PURA, PWP1, PYGO1, PYGO2, RAD51, RAD51B, RAD54B, RAI1, RAI14, RARA, RARB, RARG, RAX, RAX2, RB1, RBAK, RBBP4, RBBP7, RBBP8NL, RBCK1, RBFOX2, RBL1, RBL2, RBM14, RBM15, RBM15B, RBM39, RBM7, RBMX, RBMXL2, RBPJ, RBPJL, RCOR2, REL, RELA, RELB, RERE, REST, REXO4, RFC1, RFX1, RFX2, RFX3, RFX4, RFX5, RFX6, RFX7, RFXANK, RFXAP, RGS14, RHOXF1, RHOXF2, RING1, RLF, RLIM, RNF14, RNF141, RNF19A, RNF2, RNF4, RNF6, RNPS1, RORA, RORB, RORC, RREB1, RSF1, RUNX1, RUNX1T1, RUNX2, RUNX3, RUVBL1, RUVBL2, RXRA, RXRB, RXRG, RYBP, SAFB, SAFB2, SALL1, SALL2, SALL3, SALL4, SAP18, SAP30, SAP30BP, SATB1, SATB2, SCAF1, SCAF8, SCAND1, SCMH1, SCML1, SCML2, SCRT1, SCRT2, SEC14L2, SERTAD1, SERTAD2, SERTAD3, SETBP1, SF1, SFMBT1, SFPQ, SFSWAP, SHOX, SHOX2, SHPRH, SIM1, SIM2, SIN3A, SIN3B, SIRT1, SIRT2, SIRT3, SIRT4, SIRT5, SIRT7, SIX1, SIX2, SIX3, SIX4, SIX5, SIX6, SKI, SKIL, SLA2, SLC2A4RG, SLF1, SMAD1, SMAD2, SMAD3, SMAD4, SMAD5, SMAD6, SMAD7, SMAD9, SMARCA1, SMARCA2, SMARCA4, SMARCA5, SMARCAD1, SMARCB1, SMARCC1, SMARCC2, SMARCD1, SMARCD2, SMARCD3, SMARCE1, SMURF2, SMYD1, SNAI1, SNAI2, SNAI3, SNAPC1, SNAPC2, SNAPC3, SNAPC4, SNAPC5, SND1, SNIP1, SNRNP27, SNRPB, SNRPD1, SNW1, SOWAHC, SOX1, SOX10, SOX11, SOX12, SOX13, SOX14, SOX15, SOX17, SOX2, SOX21, SOX3, SOX30, SOX4, SOX5, SOX6, SOX7, SOX8, SOX9, SP1, SP100, SP110, SP140, SP2, SP3, SP4, SP7, SP8, SPDEF, SPEN, SPI1, SPIB, SPIC, SPO11, SPOCD1, SPZ1, SRCAP, SREBF1, SREBF2, SRF, SRRM1, SRSF1, SRSF10, SRSF2, SRSF3, SRSF5, SRSF6, SRSF8, SRSF9, SRY, SS18L1, SSB, SSBP2, SSBP3, SSBP4, SSRP1, SSX1, SSX2, SSX3, SSX4, SSX5, ST18, STAT1, STAT2, STAT3, STAT4, STAT5A, STAT5B, STAT6, STON1-GTF2A1L, SUB1, SUFU, SUGP1, SUGP2, SUPT16H, SUPT3H, SUPT4H1, SUPT5H, SUPT6H, SUPT7L, SUV39H2, SUZ12, TADA2A, TADA3, TAF1, TAF10, TAF11, TAF12, TAF13, TAF15, TAF1A, TAF1B, TAF1C, TAF1L, TAF4, TAF4B, TAF5, TAF5L, TAF6, TAF6L, TAF7, TAF9, TAF9B, TAL1, TAL2, TARBP1, TARBP2, TARDBP, TAX1BP3, TBC1D22A, TBC1D2B, TBL1X, TBP, TBPL1, TBR1, TBX1, TBX10, TBX15, TBX18, TBX19, TBX2, TBX20, TBX21, TBX22, TBX3, TBX4, TBX5, TBX6, TBXT, TCEA1, TCEA2, TCEA3, TCEAL1, TCEANC, TCEANC2, TCERG1, TCF12, TCF15, TCF19, TCF20, TCF21, TCF3, TCF4, TCF7, TCF7L1, TCF7L2, TCFL5, TCOF1, TEAD1, TEAD2, TEAD3, TEAD4, TEF, TFAP2A, TFAP2B, TFAP2C, TFAP2D, TFAP2E, TFAP4, TFCP2, TFCP2L1, TFDP1, TFDP2, TFDP3, TFE3, TFEB, TFEC, TFPT, TGFB1I1, TGIF1, TGIF2, TGIF2LX, TGIF2LY, THAP7, THRA, THRAP3, THRB, TIAL1, TIGD4, TIMELESS, TLE1, TLE2, TLE3, TLE5, TLE6, TLX1, TLX2, TLX3, TMF1, TNFAIP3, TOB1, TOE1, TONSL, TOP2B, TOPORS, TOX, TOX2, TOX3, TOX4, TP53, TP53BP1, TP63, TP73, TRERF1, TRIB3, TRIM15, TRIM16, TRIM21, TRIM22, TRIM24, TRIM25, TRIM27, TRIM28, TRIM29, TRIM31, TRIM32, TRIM33, TRIM5, TRIP11, TRIP13, TRIP4, TRIP6, TRPS1, TRRAP, TSC22D1, TSC22D2, TSC22D3, TSC22D4, TSG101, TSHZ1, TSHZ2, TSHZ3, TTF2, TULP3, TULP4, TWIST1, TWIST2, UBE2K, UBN1, UBP1, UBTF, UIMC1, UPF1, URI1, USF1, USF2, UTF1, VAX1, VAX2, VCY, VDR, VENTX, VEZF1, VGLL1, VGLL2, VHL, VSX1, VSX2, WBP11, WDHD1, WT1, WWP1, WWTR1, XAB2, XBP1, XPC, XRCC3, XRCC5, XRCC6, YAF2, YBX1, YBX2, YBX3, YEATS2, YEATS4, YTHDC1, YY1, ZBTB1, ZBTB10, ZBTB11, ZBTB12, ZBTB14, ZBTB16, ZBTB17, ZBTB18, ZBTB2, ZBTB20, ZBTB21, ZBTB22, ZBTB24, ZBTB25, ZBTB26, ZBTB3, ZBTB32, ZBTB33, ZBTB34, ZBTB35, ZBTB37, ZBTB38, ZBTB39, ZBTB40, ZBTB43, ZBTB45, ZBTB46, ZBTB48, ZBTB5, ZBTB6, ZBTB7A, ZBTB7B, ZBTB8A, ZBTB9, ZC3H4, ZDHHC1, ZDHHC13, ZDHHC15, ZDHHC16, ZDHHC2, ZDHHC21, ZDHHC6, ZDHHC7, ZDHHC9, ZEB1, ZEB2, ZFHX2, ZFHX3, ZFP1, ZFP14, ZFP2, ZFP28, ZFP30, ZFP36, ZFP36L1, ZFP36L2, ZFP37, ZFP41, ZFP42, ZFP57, ZFP62, ZFP64, ZFP82, ZFP90, ZFP91, ZFPL1, ZFPM1, ZFPM2, ZFX, ZFY, ZHX1, ZHX2, ZHX3, ZIC1, ZIC2, ZIC3, ZIM2, ZIM3, ZKSCAN1, ZKSCAN3, ZKSCAN4, ZKSCAN5, ZKSCAN7, ZKSCAN8, ZMYM2, ZMYND11, ZNF10, ZNF100, ZNF101, ZNF107, ZNF112, ZNF114, ZNF117, ZNF12, ZNF121, ZNF124, ZNF132, ZNF133, ZNF134, ZNF135, ZNF136, ZNF138, ZNF14, ZNF140, ZNF141, ZNF142, ZNF143, ZNF146, ZNF148, ZNF154, ZNF155, ZNF157, ZNF16, ZNF160, ZNF165, ZNF169, ZNF17, ZNF174, ZNF175, ZNF177, ZNF18, ZNF180, ZNF182, ZNF184, ZNF189, ZNF19, ZNF195, ZNF197, ZNF2, ZNF20, ZNF200, ZNF202, ZNF205, ZNF207, ZNF208, ZNF211, ZNF212, ZNF213, ZNF214, ZNF215, ZNF217, ZNF219, ZNF22, ZNF221, ZNF222, ZNF223, ZNF224, ZNF225, ZNF226, ZNF227, ZNF229, ZNF23, ZNF230, ZNF232, ZNF234, ZNF235, ZNF236, ZNF239, ZNF24, ZNF248, ZNF25, ZNF250, ZNF251, ZNF253, ZNF254, ZNF256, ZNF257, ZNF26, ZNF263, ZNF264, ZNF266, ZNF267, ZNF268, ZNF273, ZNF274, ZNF275, ZNF276, ZNF277, ZNF280A, ZNF280B, ZNF281, ZNF282, ZNF283, ZNF285, ZNF286A, ZNF287, ZNF292, ZNF296, ZNF3, ZNF30, ZNF300, ZNF302, ZNF304, ZNF311, ZNF317, ZNF319, ZNF32, ZNF324, ZNF326, ZNF331, ZNF333, ZNF334, ZNF335, ZNF337, ZNF33A, ZNF33B, ZNF34, ZNF341, ZNF343, ZNF345, ZNF347, ZNF35, ZNF350, ZNF354A, ZNF354B, ZNF354C, ZNF358, ZNF366, ZNF37A, ZNF382, ZNF383, ZNF384, ZNF385A, ZNF394, ZNF395, ZNF396, ZNF397, ZNF398, ZNF404, ZNF407, ZNF408, ZNF41, ZNF410, ZNF416, ZNF417, ZNF418, ZNF419, ZNF420, ZNF423, ZNF426, ZNF429, ZNF43, ZNF430, ZNF431, ZNF432, ZNF433, ZNF436, ZNF439, ZNF44, ZNF440, ZNF441, ZNF442, ZNF443, ZNF444, ZNF445, ZNF446, ZNF449, ZNF45, ZNF451, ZNF454, ZNF460, ZNF461, ZNF462, ZNF467, ZNF469, ZNF471, ZNF473, ZNF479, ZNF48, ZNF480, ZNF483, ZNF486, ZNF488, ZNF490, ZNF491, ZNF493, ZNF496, ZNF500, ZNF501, ZNF502, ZNF507, ZNF510, ZNF512, ZNF512B, ZNF513, ZNF514, ZNF519, ZNF524, ZNF540, ZNF544, ZNF546, ZNF547, ZNF549, ZNF550, ZNF551, ZNF554, ZNF555, ZNF556, ZNF557, ZNF558, ZNF559, ZNF560, ZNF563, ZNF564, ZNF565, ZNF566, ZNF567, ZNF568, ZNF570, ZNF571, ZNF573, ZNF577, ZNF578, ZNF580, ZNF581, ZNF582, ZNF583, ZNF584, ZNF585A, ZNF585B, ZNF586, ZNF587, ZNF589, ZNF592, ZNF593, ZNF595, ZNF596, ZNF597, ZNF599, ZNF606, ZNF610, ZNF611, ZNF613, ZNF615, ZNF623, ZNF624, ZNF626, ZNF627, ZNF638, ZNF639, ZNF641, ZNF644, ZNF646, ZNF649, ZNF653, ZNF655, ZNF669, ZNF670, ZNF671, ZNF675, ZNF677, ZNF679, ZNF688, ZNF689, ZNF695, ZNF7, ZNF70, ZNF700, ZNF707, ZNF708, ZNF709, ZNF71, ZNF711, ZNF713, ZNF714, ZNF738, ZNF74, ZNF747, ZNF75A, ZNF75D, ZNF76, ZNF764, ZNF765, ZNF766, ZNF768, ZNF77, ZNF778, ZNF785, ZNF786, ZNF79, ZNF8, ZNF80, ZNF81, ZNF823, ZNF83, ZNF84, ZNF85, ZNF862, ZNF875, ZNF90, ZNF91, ZNF92, ZNF93, ZNFX1, ZNHIT3, ZRANB2, ZSCAN1, ZSCAN10, ZSCAN12, ZSCAN16, ZSCAN18, ZSCAN2, ZSCAN21, ZSCAN22, ZSCAN23, ZSCAN26, ZSCAN31, ZSCAN32, ZSCAN4, ZSCAN5A, ZSCAN9, ZSWIM4, ZZZ3
Column: 12859_2016_1349_MOESM2_ESM.xls-First_sheet-Approved_symbol

Paper: PMC5109715 (part 1 of 2)
